Paper: PMC13610681
Gene lists read by software from the paper's tables and supplementary files (Rummagene). Names were converted to human gene symbols, whatever the organism studied; row order is not kept.

Column: v1.xml-Table_2-Gene
Genes (6): CASP3, EGFR, AKT1, ESR1, MMP9, MAPK3
